Paper: PMC10938767
Gene lists read by software from the paper's tables and supplementary files (Rummagene). Names were converted to human gene symbols, whatever the organism studied; row order is not kept.

Column: 12915_2024_1859_MOESM1_ESM.xlsx-Table_S6-Unnamed_221
Genes (5): TG TEAD1 ASAH1 NTS GC

Column: 12915_2024_1859_MOESM1_ESM.xlsx-Table_S7-Unnamed_198
Genes (5): ASAH1 CTSG NTS TEAD1 TG
